Paper: PMC9283889 (part 3 of 3)
Source: Rummagene, which extracts columns of genes from supplementary tables. Genes are given as human symbols even where the study used another organism, and not in the table's order.

Column: mmc7.xlsx-DEG-gene
Caption: terms like ribosome and protein folding in the KEGG pathway (Figures 5F, S11B and **Table S6**)  Table S6. Differential expression genes in malignant clusters and their enriched pathway, related to Figure 4
Genes (448): ABHD2 ABHD3 ACSL5 ACTB ACTN4 AGR3 AHNAK AHNAK2 AKAP19 AKAP9 AKR1B10 AKR1C3 AKR7A3 ALDH1A1 ALDH2 ALDH3A1 AMIGO2 ANKRD36 ANKRD36C ANKRD37 ANXA1 ANXA10 ANXA13 AOC1 APOL1 APOL2 ASNS ASRGL1 ASS1 ATF3 B3GALT5 B4GALT1 BCAS1 BCL2L15 BEX2 BHLHE40 BIRC3 BST2 BTG2 C19orf38 C1orf56 C4BPB CA2 CACYBP CALD1 CAPG CARD16 CAV1 CCDC34 CCL15 CCL20 CCL28 CCL3 CCN3 CCND1 CD55 CDA CDCA7 CDH1 CDH3 CDK6 CEACAM5 CES2 CFB CFTR CIMAP1B CIRBP CKMT1B CLDN1 CLDN10 CLDN2 CLDN23 CLTB CMBL CMPK2 CMSS1 COL6A1 COXFA4 COXFA4L3 CPS1 CREB3L1 CRIP1 CST6 CTNNAL1 CTSH CX3CL1 CXCL1 CXCL10 CXCL11 CXCL14 CXCL2 CXCL3 CXCL5 CXCL8 CYB5A CYP3A5 DAAM1 DDIT3 DDX17 DDX60 DDX60L DNAJB1 DNAJB4 DNAJB9 DUOX2 DUOXA2 DUSP10 DUSP5 DYNC2H1 EBPL ECE1 EDN1 EEF1B2 EFNB2 EIF1 EIF2AK2 EIF3E EIF3L EIF4A2 ELF3 EMP1 EMP2 EMP3 ENO2 EPSTI1 ERV3-1 ETS2 FA2H FABP5 FAM3D FBP1 FBXO32 FGD6 FHL2 FLNA FOS FSTL3 FTH1 FTL G0S2 GADD45B GATM GBP1 GBP4 GCNT1 GCNT3 GDF15 GJB1 GMDS GMPR GPR160 GPRC5B GPX2 GPX4 GSTA1 H1-0 H2AC18 H2BC21 H4C3 HERC5 HERC6 HERPUD1 HES1 HK2 HLA-A HLA-B HLA-DPA1 HLA-DRB1 HMGCS2 HMGN3 HNRNPH1 HNRNPU HPGD HS3ST1 HSP90B1 HSPA1A HSPA1B HSPA5 HSPA6 HSPD1 ICAM1 ID1 ID2 IDI1 IDO1 IFI16 IFI35 IFI44 IFI44L IFI6 IFIH1 IFIT1 IFIT2 IFIT3 IFITM1 IFITM2 IFITM3 IFRD1 IGFBP2 IL1RN INPP4B INSR IQGAP2 IRF1 IRF7 ISG15 ISG20 ITGA2 ITGAV ITGB4 ITGB6 JAG1 JUND KCNE3 KLF6 KRT10 KRT16 KRT17 KRT7 LAMB3 LAMC2 LAMP3 LAPTM4A LARP6 LGALS1 LGALS3BP LIMA1 LMO4 LMO7 LRRC8A LTB LUC7L3 LURAP1L LYZ MACC1 MAF MAL2 MALL MANF MAOB MAP1LC3B MECOM MET MGST1 MGST2 MIA MMP14 MMP28 MMP7 MPC2 MRPS6 MS4A8 MSMB MSN MT1F MT1G MT1H MT1M MTHFD2 MUC12 MUC13 MUCL3 MX1 MX2 MXD1 MXRA5 MYADM N4BP2L2 NBPF10 NDRG1 NDRG2 NEXN NFKBIA NINJ1 NME1 NMU NPC2 NPDC1 NQO1 NRP2 NTHL1 NUPR1 OAS1 OAS2 OAS3 OASL OCLN OLFM4 PA2G4 PALLD PARP14 PDE4C PDK4 PDLIM4 PDLIM7 PDZK1 PDZK1IP1 PEBP1 PGC PGM2L1 PHACTR1 PHGR1 PHLDA1 PIGR PLA2G10 PLAAT2 PLAAT4 PLAC8 PLAUR PLEC PLP2 PLSCR1 PMAIP1 PMEPA1 PNISR PNRC1 PODXL PPA1 PPM1K PPP1R10 PPP1R14D PPP1R15A PPP1R1B PRDX2 PRDX4 PRKACB PRR15 PRR15L PRSS23 PSMB9 PSME2 PTMA PTMS PTN PYCARD RAB11FIP1 RAB3IP RANBP1 RAPGEFL1 RARRES2 RBP1 RBPJ RDX REG1A REG4 RGS5 RHOD RIGI RNASE1 RND3 RNF213 RPL17 RPL21 RPL22L1 RPL26 RPL7 RPS2 RPS7 RSAD2 S100A2 S100A4 SAA1 SAMD9 SAMD9L SAMHD1 SCGB2A1 SCTR SDC4 SDCBP2 SELENBP1 SEMA3C SERPINB1 SERPINE1 SESTD1 SGK1 SGMS2 SLC11A1 SLC12A2 SLC25A37 SLC25A5 SLC2A1 SLC2A3 SLC39A4 SLC3A1 SLC3A2 SLC40A1 SLC4A4 SMIM24 SOD2 SON SPINK5 SQSTM1 ST6GALNAC1 STARD10 STAT1 SULT1B1 SULT1C2 SYCE1L SYTL2 TACSTD2 TCEA3 TENT5A TESC TLE4 TM4SF20 TM4SF4 TMBIM6 TMEM140 TMEM97 TNFAIP2 TNFSF10 TNFSF13B TPM4 TPPP3 TRAM1 TRIB3 TRIM54 TRNP1 TSC22D1 TSHZ2 TUBA1A TXNIP TYMP UBC UBD UBE2L6 UGT2A3 UGT2B7 UPP1 USP18 VAMP5 VCAM1 VCAN VCL VIM VMP1 VSIG2 WSB1 WWTR1 XAF1 XBP1 YBX1 ZBP1 ZBTB20 ZC3HAV1 ZFAND2A ZFP36L1 ZG16B

Column: mmc4.xlsx-classical-classical_signature_original
Caption: Furthermore, genes that were correlated with both scores were omitted as common PDAC features (**Table S3**)  Table S3. Refined tumor subtype signatures for scRNAseq data, related to Figure 4
Genes (351): ABHD17C ABO ACHE ACSL5 ADAM28 ADAP1 ADGRG7 AGMO AGR2 AGR3 AHCYL2 AKR1B10 AKR1C4 AKR7A3 AKR7L ALDH3A1 ALKAL1 ALPI AMN ANG ANKRD22 ANKRD40CL ANKS4B ANO7 ANXA10 ANXA13 APOBEC1 ARL14 ASPHD2 ATOH1 ATP10B ATP2C2 ATP7B AXDND1 B3GALT5 B3GNT6 B3GNT7 BAIAP2L2 BCAS1 BCL2L14 BCL2L15 BCO1 BPIFB1 BTBD16 BTNL3 BTNL8 C11orf86 C1orf210 C4BPB C9orf152 CA13 CA14 CALML4 CAPN5 CAPN8 CAPN9 CASZ1 CCDC183 CCK CCL15 CCL24 CCNI2 CDCA7 CDH17 CDHR2 CDHR5 CEACAM18 CEACAM5 CEACAM6 CES2 CES3 CFAP65 CGN CHST5 CIMIP2C CKMT1A CKMT1B CLCA1 CLCN1 CLDN18 CLDN23 CLRN3 CMBL CPA6 CRB3 CREB3L1 CREB3L3 CRYM CTAGE9 CTSE CYP2B6 CYP2C18 CYP2C19 CYP2C9 CYP2J2 CYP2S1 CYP3A5 CYP3A7 CYP4F12 CYP4F2 CYSTM1 DAZ1 DEGS2 DKK4 DMBT1 DNAH2 DQX1 DUOXA2 EFNA2 ELF3 EMX1 ENTPD2 ENTPD8 EPHA10 EPS8L3 ERBB3 ERN2 EVPLL EVX1 EXOC3L4 F5 FA2H FABP1 FAM177B FAM221A FAM3D FER1L6 FEZF1 FGF20 FOXA1 FOXA3 FOXD2 FOXH1 FUT2 FUT3 FUT6 GAL3ST1 GALNT12 GALNT4 GALNT6 GCKR GCNT3 GDPD2 GHRHR GKN1 GKN2 GLB1L2 GLOD5 GPA33 GPR160 GPR20 GPR35 GPR37L1 GPX2 GRAMD2A GRTP1 GSDMA GSDMB GUCY2C HDHD3 HHLA2 HID1 HKDC1 HMGCS2 HNF4A HNF4G HOXA13 HOXC10 HOXC11 HR HS3ST5 HSD11B2 HYAL1 IHH INAVA INPP1 INSC IRX5 ITLN1 ITPKA IYD KALRN KCNE3 KCNH8 KCNK1 KLC4 KLF4 KPNA7 KRTAP5-1 LDHD LDLR LEAP2 LGALS4 LGALS9B LGALS9C LGR5 LIMA1 LPCAT4 LRRC31 LRRC66 LTK LYZ MARCKSL1 MCU MECOM MLPH MNMIP1 MOGAT2 MOGAT3 MS4A8 MSMB MTMR11 MUC1 MUC13 MUC17 MUCL3 MXD1 MYBPC1 MYO1A MYO7B NANOG NAT2 NBEAL2 NHERF4 NOX1 NOXA1 NPAS1 NPSR1 NQO1 NR1I2 NUTM1 NXF3 OMP ONECUT3 OR2A4 OSBPL7 OVOL2 PDE4C PHGR1 PIP5K1B PIWIL1 PLA2G10 PLA2G4F PLAC8 PLEKHH1 PLLP POF1B POU2AF2 POU2AF3 POU2F3 PPP1R14D PPP1R1B PRAP1 PRICKLE4 PRR15 PRR15L PRSS12 PRSS33 PSAPL1 PTPRH RAPGEFL1 RASAL1 REG4 REP15 RFLNA RGS6 RHPN2 RIPK3 RNF128 RNF183 RNF39 RXFP4 SACK1E SAXO5 SDCBP2 SDR16C5 SELENBP1 SEMA4G SEMG1 SFTPA2 SHH SLC26A5 SLC26A9 SLC27A2 SLC37A1 SLC40A1 SLC44A4 SLC45A3 SLC60A1 SLC67A1 SLC7A4 SLC9A1 SLC9A2 SLC9A3 SLC9A4 SMAGP SMPD3 SPACA4 SPDEF SPINK4 SPINK5 SPIRE2 ST6GALNAC1 STK31 STX19 SULT1B1 SULT1C2 SYTL5 TBX15 TFF1 TFF2 TFF3 TINAG TJP3 TLDC2 TLX1 TM4SF20 TM4SF5 TMC5 TMEM150B TMEM253 TMEM38A TMEM45B TMEM82 TMPRSS2 TMT1B TOX3 TRIM10 TRIM15 TRIM31 TRIM40 TRNP1 TSPAN15 TSPAN3 TSPAN8 TSPO2 TUBAL3 UGT1A1 UGT1A3 UNC93A USH1C VIL1 VNN1 VSIG1 VSIG2 VSTM5 VWA3B XKR9 ZBTB7C ZFPM1 ZG16B

Column: mmc4.xlsx-classical-New_classical_signature
Caption: Furthermore, genes that were correlated with both scores were omitted as common PDAC features (**Table S3**)  Table S3. Refined tumor subtype signatures for scRNAseq data, related to Figure 4
Genes (109): ACHE ADAM28 ADAP1 AGR3 AHCYL2 AKR1B10 AKR7A3 ANG ANKRD22 ANXA10 ANXA13 APOBEC1 ATP10B BAIAP2L2 BCL2L14 BCL2L15 BTNL8 C4BPB C9orf152 CAPN5 CAPN9 CCL15 CDH17 CDHR2 CDHR5 CES2 CGN CKMT1A CKMT1B CLRN3 CREB3L1 CYP2C18 CYP2S1 CYP3A5 CYP4F12 DMBT1 DUOXA2 EFNA2 ELF3 ENTPD8 ERBB3 ERN2 F5 FABP1 FAM177B FAM3D FOXA3 FUT3 GALNT12 GALNT6 GPR160 GPR35 GPX2 GSDMB HHLA2 HMGCS2 HNF4A HSD11B2 IHH INPP1 KALRN KCNE3 LGALS4 LIMA1 MECOM MSMB MUC17 MYO1A MYO7B NHERF4 ONECUT3 OSBPL7 PHGR1 PIP5K1B PLA2G10 POF1B PPP1R14D PRAP1 PRR15 PRR15L RAPGEFL1 REG4 RNF128 SHH SLC37A1 SLC40A1 SLC45A3 SLC67A1 SLC9A1 SMPD3 SPINK4 SPINK5 SPIRE2 ST6GALNAC1 SULT1C2 TJP3 TM4SF20 TM4SF5 TMPRSS2 TOX3 TRIM15 TRIM31 TRNP1 TSPAN3 TSPAN8 USH1C VIL1 VNN1 VSIG1

Column: mmc4.xlsx-basal-basal-like_signature_original
Caption: Furthermore, genes that were correlated with both scores were omitted as common PDAC features (**Table S3**)  Table S3. Refined tumor subtype signatures for scRNAseq data, related to Figure 4
Genes (368): A2ML1 ADGRF4 ADIRF ADORA2B AHNAK2 ALDH3B2 ALPP AMIGO2 ANGPTL4 ANLN ANO1 ANXA8 ANXA8L1 AP1S3 AREG ARHGAP23 ARL4D ATP6V1B1 AURKB B3GNT4 BARX1 BCAR3 BEAN1 BIRC5 BIRC7 C19orf33 C6orf15 C7orf57 CACNG4 CACNG6 CALB2 CALHM3 CALML5 CASP14 CATSPER1 CCDC190 CCDC9B CCNB1 CCNB2 CCND1 CCNE1 CDA CDC20 CDC45 CDCA4 CDCA5 CDCP1 CDH3 CDT1 CFAP45 CGB1 CGB2 CGB5 CGB7 CGB8 CHST6 CKM CKS2 CLCA4 CLEC18B CLIC3 CLMB CMTM7 CNGB1 CNTNAP2 COL17A1 COL7A1 COX6B2 COXFA4L3 CRABP2 CRCT1 CRYBG2 CST6 CTSV CXorf49B CYP24A1 CYP27C1 CYP4F22 CYSRT1 DAW1 DHDH DKK1 DLX3 DMBX1 DMKN DRC1 DSG3 E2F1 E2F7 ELF5 EME1 EPHA2 EPHX4 EREG ESPN FAM25A FAT2 FGFBP1 FHOD3 FLNB FNDC11 FOSL1 FOXD1 FOXJ1 FOXL1 FOXL2 FOXL2NB FRMD5 FSCN1 GAS2L2 GATA3 GBP6 GINS2 GJB3 GJB4 GJB5 GJB6 GNA15 GPR15LG GPR39 GPR87 GPRC5A GSDMC H2AC11 H2AC17 H2BC11 H2BC17 H2BC26 H2BC5 H3C10 H4C14 HAPLN1 HEPHL1 HES2 HJURP HMGA1 HMGA2 HROB ICAM5 IFI27 IFNE IGFBP6 IGFL1 IL18 IL20RB IL31RA IL36RN IRAK2 ISG15 ITGA3 ITGB4 ITGB6 IVL KCNA7 KCNN4 KCP KIF18B KIF20A KIF2C KIFC1 KISS1 KLC3 KLHDC7B KLK10 KLK5 KLK6 KLK7 KLK8 KLK9 KRT13 KRT14 KRT15 KRT16 KRT17 KRT19 KRT4 KRT5 KRT6A KRT6B KRT6C KRT7 KRT78 KRT80 KRT81 KRT9 LAMA3 LAMB3 LAMC2 LCE3D LEMD1 LGR6 LHB LRRC8A LRRN1 LY6D LY6E LY6G6C LYPD2 LYPD3 MAB21L4 MALL MB MBOAT2 MCM2 MELTF MET MFSD2B MMP13 MMP28 MROH6 MUC16 MUC21 MYBL2 MYEOV MYL2 NAGS NECTIN1 NIPAL4 NKAIN4 NMU NOG NPBWR1 NTF4 ODAPH OIP5 P2RY2 PADI1 PADI3 PBK PHACTR3 PIMREG PIP5KL1 PITX1 PKD1L2 PKM PKMYT1 PKP1 PLAAT2 PLAAT3 PLAAT4 PLAC1 PLAG1 PLEC PLEKHN1 PLK1 PLXNA1 POC1A PORCN PPL PPP1R13L PPP1R3G PRB1 PROM2 PROSER2 PSCA PTGES PTPRU PTTG1 RAD51 RAD54L RAET1G RAET1L RDM1 RECQL4 RFX8 RGS20 RGS9BP RHCG RHOD RHOF RP1L1 RPL39L RPTN RRAD S100A2 S100A4 SACK1A SACK1C SACK1H SBSN SCEL SEC14L2 SEMA7A SERPINB3 SERPINB5 SFN SH2D5 SHC3 SHCBP1 SIX1 SLAMF9 SLC13A5 SLC16A3 SLC16A5 SLC2A1 SLC35F2 SLC38A5 SLC39A2 SLC4A11 SLC7A5 SLCO1B1 SLCO1B3 SLCO1B3-SLCO1B7 SLPI SLURP1 SMCO2 SNCG SPC24 SPRR1B SPRR2D SPRR2E SPRR3 SPTBN2 SULT2B1 SYT8 TACSTD2 TBC1D2 TEDC2 TFAP2A TGM2 TGM4 TGM5 TH TINAGL1 TK1 TMEM139 TMEM40 TMPRSS11D TNFRSF6B TNNC2 TNNI2 TNNI3 TNNT1 TNS4 TOP6BL TP63 TP73 TPX2 TRAIP TRIM29 TRIP13 TTC9 TUBA4A UBE2C UBE2S UCN2 UGT1A9 ULBP2 UNC13D UPK2 UPK3B VGLL1 VSTM2L VWA3A WDR38 WDR62 WFDC3 WNT10A WNT11 WNT5B WNT7A WNT7B XDH ZBED2 ZNF114 ZNF185 ZNF695 ZNF750

Column: mmc4.xlsx-basal-New_classical_signature
Caption: Furthermore, genes that were correlated with both scores were omitted as common PDAC features (**Table S3**)  Table S3. Refined tumor subtype signatures for scRNAseq data, related to Figure 4
Genes (106): AHNAK2 AMIGO2 ANGPTL4 ANO1 AP1S3 AREG ARHGAP23 BCAR3 CCDC9B CDA CDH3 CLMB COL7A1 COX6B2 CRABP2 CRCT1 CST6 DKK1 DSG3 EPHA2 EREG FGFBP1 FLNB FOSL1 FOXL1 FSCN1 GATA3 GJB3 GJB4 GJB5 GNA15 GPR87 HMGA1 HMGA2 IGFBP6 IL20RB ISG15 ITGA3 ITGB6 KCNN4 KLHDC7B KLK6 KLK7 KLK8 KRT13 KRT15 KRT16 KRT17 KRT6A KRT6B KRT7 LAMC2 LEMD1 LRRC8A LY6D LYPD2 LYPD3 MBOAT2 MELTF MET MMP28 MUC16 P2RY2 PADI1 PHACTR3 PKP1 PLAAT3 PLAAT4 PLEKHN1 PLXNA1 PPL PSCA PTGES PTPRU RHOD RHOF S100A2 S100A4 SACK1A SCEL SEMA7A SERPINB3 SERPINB5 SLC16A3 SLC2A1 SNCG SPRR1B SPRR3 SULT2B1 SYT8 TBC1D2 TFAP2A TGM2 TINAGL1 TNNI2 TNNT1 TNS4 TTC9 TUBA4A UPK3B VSTM2L WFDC3 WNT10A WNT7A WNT7B XDH

Column: mmc5.xlsx-DEG-gene
Caption: and intermediate cells (lower score of subtypes), which revealed the existence of subtype-specific features (**Table S4**)  Table S4. Differential expression genes in tumor subtypes and their enriched pathway, related to Figure 4
Genes (1671): AAK1 AAMDC ABHD12 ABHD14A ABHD17C ABHD2 ABTB1 ACAA1 ACAA2 ACADM ACADVL ACAT1 ACE2 ACHE ACSL5 ACSM3 ACSS1 ACTB ACTG1 ACTN4 ADAM15 ADAM28 ADAM8 ADAM9 ADAP1 ADARB2 ADD3 ADGRE5 ADIRF ADORA1 ADRA2A AFDN AGA AGO2 AGPAT2 AGR2 AGR3 AHCYL1 AHCYL2 AHNAK AHNAK2 AHR AK4 AKAP1 AKAP19 AKAP7 AKR1B10 AKR1C3 AKR7A3 ALB ALDH1A1 ALDH2 ALDH3A2 ALDH7A1 ALDOA ALDOB ALKAL2 AMBP AMIGO2 AMN AMOTL2 AMY2A AMY2B ANAPC16 ANG ANGPTL1 ANGPTL4 ANKRD10 ANKRD22 ANKRD36C ANPEP ANXA1 ANXA10 ANXA13 ANXA2 ANXA3 ANXA4 ANXA9 AOC1 AOPEP APOBEC1 APOBEC2 APOH APOL1 APP AQP1 AQP3 AQP5 AREG ARF5 ARHGAP24 ARHGAP26 ARHGAP27 ARHGAP29 ARHGEF40 ARL14 ARL16 ARL3 ARL6IP1 ARL6IP5 ARPC1B ARRDC3 ARSL ASAH1 ASL ASPH ASRGL1 ASS1 ATF7IP2 ATG16L2 ATP10B ATP1A1 ATP2A2 ATP5F1A ATP5F1B ATP5F1C ATP5F1D ATP5F1E ATP5IF1 ATP5MC1 ATP5MC2 ATP5MC3 ATP5ME ATP5MF ATP5MG ATP5MJ ATP5MK ATP5PB ATP5PD ATP5PF ATP5PO ATP6V0E2 ATP6V1B2 ATP8B1 ATXN10 AXL B2M B3GNT3 B3GNT7 BACE2 BAIAP2L1 BAIAP2L2 BAMBI BANF1 BARX2 BCAM BCAS1 BCL2L14 BCL2L15 BCL7A BDH2 BEX1 BEX2 BEX3 BEX4 BHLHE40 BICC1 BIK BKGD BLMH BLOC1S1 BOD1L1 BORCS7 BRI3 BROX BTG1 BTG2 BTNL8 BUD23 C12orf75 C19orf33 C1GALT1 C1QBP C1R C1S C1orf198 C1orf21 C3 C4BPB C6 C9orf152 CA2 CA4 CA9 CADM1 CADPS CALD1 CALU CAMK2N1 CAPG CAPN12 CAPN5 CAPN8 CAPNS1 CARD16 CAT CAV1 CAV2 CAVIN1 CAVIN2 CAVIN3 CBR4 CBX5 CBX6 CBY1 CCDC12 CCDC186 CCDC198 CCDC68 CCDC8 CCDC85B CCDC9B CCL15 CCL2 CCL20 CCL28 CCN1 CCN2 CCND1 CCND2 CCNG1 CD24 CD320 CD55 CD63 CD74 CD81 CD82 CDA CDC42EP1 CDC42EP4 CDC42EP5 CDCP1 CDH17 CDHR5 CDK14 CDKN2A CDO1 CDX2 CEACAM5 CEACAM6 CEACAM7 CEBPZOS CEL CELA2A CELA2B CELA3A CELA3B CENPV CEP70 CERS4 CERS6 CES2 CETN2 CFAP20 CFAP221 CFAP298 CFAP36 CFAP410 CFI CFL2 CFTR CGN CGNL1 CHD3 CHD6 CHD9 CHKA CHPT1 CHST9 CIAO2B CIRBP CISD1 CISD3 CITED4 CKLF CKMT1A CKMT1B CKS2 CLDN1 CLDN10 CLDN15 CLDN18 CLDN2 CLDN23 CLDN3 CLEC11A CLIC3 CLINT1 CLMN CLPS CLRN3 CLTB CLU CMBL CMTM3 CMTM7 CNDP2 CNKSR3 CNN2 CNN3 COA3 COL17A1 COL18A1 COL1A1 COL27A1 COL6A1 COL9A3 COMMD6 COMT COMTD1 COPS9 COQ8A CORO2A COX20 COX7A1 COX7A2L COXFA4L2 COXFA4L3 CP CPA1 CPA2 CPB1 CPD CPE CPQ CRABP2 CRACR2B CRCT1 CREB3L1 CREBRF CRIM1 CRIP1 CRISP3 CRYAB CRYZ CRYZL1 CSF3R CSNK2B CSRP2 CST1 CST4 CST6 CSTA CSTB CTDSP2 CTNND2 CTRB1 CTRB2 CTRC CTSD CTSE CTSF CTSH CTSL CTSO CTSS CTTNBP2 CUEDC2 CUTA CXADR CXCL1 CXCL16 CXCL17 CXCL2 CXCL5 CXCL6 CXCL8 CYB5A CYP2C18 CYP2S1 CYP3A5 CYP4F12 CYP4F3 CYP4V2 CYREN CYRIB CYS1 CYSTM1 CZIB DAB2 DAPL1 DARS1 DCBLD2 DCDC2 DCTN3 DDAH1 DDAH2 DDIT3 DDT DDX60L DECR1 DEFB1 DEK DENND2B DENND3 DEPP1 DGCR6L DHCR24 DHRS3 DHRS7 DHRS7B DHRS9 DKK1 DLC1 DLD DLK1 DMAC1 DMBT1 DMKN DNALI1 DNM2 DNPH1 DOCK5 DOK4 DPP7 DSG2 DUOX2 DUOXA2 DUSP1 DUT DYNLT2B DZIP1 EAPP EBPL ECH1 ECHDC2 ECHDC3 ECHS1 ECI2 EDEM3 EDN1 EEF1A1 EFEMP1 EFEMP2 EFHD2 EFNA1 EFNB1 EFNB2 EGLN3 EGR1 EID1 EIF1 EIF1B EIF3L EIF4EBP2 ELF3 ELK4 ELOB ELOC EMP1 EMP2 EMP3 ENC1 ENO1 ENTPD8 EPCIP EPHA2 EPHB6 EPHX1 EPHX2 EPS8L3 EPSTI1 ERBB3 ERBIN EREG ERG28 ERH ERICH5 ERN2 ERO1A ERO1B ERP27 ERP29 ERRFI1 ESD ESRRG ETFRF1 ETHE1 ETNK1 ETS2 EXOC7 F3 F5 FA2H FAAP20 FABP1 FABP5 FAIM FAM107A FAM120A FAM133B FAM171A1 FAM229B FAM3B FAM3C FAM3D FARP1 FAU FBLIM1 FBLN5 FBXO21 FBXO3 FCGBP FDFT1 FGFBP1 FGFR2 FGFR3 FGFR4 FGGY FHL2 FILIP1L FKBP3 FKBP8 FLNA FLNB FLRT2 FMC1 FMC1-LUC7L2 FMO5 FN1 FNDC3B FOLR1 FOSB FOSL2 FOXA2 FOXA3 FOXO3 FOXQ1 FRAS1 FRMD4A FSCN1 FSTL3 FTH1 FTL FUNDC2 FUT2 FUT3 FXYD2 FXYD3 FXYD5 FXYD6-FXYD2 G0S2 GABARAP GABARAPL2 GALE GALNT12 GALNT3 GALNT5 GALNT6 GALNT7 GAMT GAPDH GAS6 GATD3 GATM GBP2 GBP3 GC GCLM GCNT1 GCNT3 GDA GET1 GET3 GFPT1 GFUS GGT1 GGT6 GGT7 GINM1 GJB1 GJB2 GJB3 GKAP1 GLIS3 GLO1 GLRB GLUL GMCL1 GMDS GMNN GMPR GNA11 GNB5 GNG11 GNG7 GOLM1 GP2 GPR108 GPR153 GPR160 GPR35 GPRC5A GPRC5B GPX1 GPX2 GPX4 GRAMD1A GRB14 GRHPR GRK2 GRK3 GSDMB GSG1 GSKIP GSTA1 GSTA4 GSTM3 GSTM4 GSTO1 GTF2H5 GTF2I GTF3C6 GUCY1A1 GUCY1A2 GUCY1B1 GUK1 GULP1 GYPC H1-0 H1-10 H1-2 H2AC18 H2AC6 H2AJ H2AZ1 H2AZ2 H2BC12 H3-3A H3-3B H3-5 H4C3 HACD3 HADHB HBB HDAC2 HDDC2 HDHD2 HEBP1 HEG1 HEPH HERPUD1 HES1 HES4 HEXB HHEX HHLA2 HID1 HIGD2A HINT2 HIP1R HK2 HLA-A HLA-B HLA-DPB1 HLA-DRB1 HLA-DRB5 HLA-F HLA-G HMGA1 HMGA2 HMGB2 HMGCS2 HMGN1 HMGN2 HMGN3 HNF1B HNF4A HNMT HNRNPA0 HNRNPA1 HNRNPA1L2 HNRNPAB HNRNPM HNRNPU HOGA1 HOMER2 HOXB7 HPF1 HPGD HS3ST1 HS6ST1 HSD11B2 HSD17B10 HSD17B11 HSD17B2 HSP90AB1 HSPA6 HSPB8 HTATIP2 HYI ICA1 ID1 ID2 ID4 IDH1 IDH2 IDS IER5 IFFO2 IFI27 IFI44 IFI44L IFI6 IFIT2 IFITM1 IFRD1 IFT172 IFT22 IFT57 IGFBP2 IGFBP3 IGFBP4 IGFBP6 IGFBP7 IL1R1 IL20RA IL2RG IL6ST ILK IMMP2L IMPA2 INAVA INF2 INPP1 INS IQCK IQGAP2 IRF1 ISCU ISG20 ISYNA1 ITGA2 ITGA3 ITGA6 ITGAE ITGB1 ITGB4 ITGB5 ITGB6 ITIH5 ITM2C ITPR3 ITPRID2 JADE1 JCAD JPT1 JUN JUP KALRN KANK1 KCNE3 KCNJ15 KCNJ16 KCNK1 KCNK5 KCNK6 KCNN4 KCNS3 KDELR2 KHDC4 KIF12 KIF9 KIFC3 KLF10 KLF2 KLF5 KLF9 KLHDC3 KLHDC9 KLK10 KLK11 KLK6 KLK7 KMT5B KRT10 KRT13 KRT16 KRT17 KRT18 KRT19 KRT23 KRT6A KRT6B KRT7 LAMA3 LAMB3 LAMC2 LAMP2 LAPTM4A LARP6 LARP7 LARS1 LATS2 LCN2 LDHA LDLR LEFTY1 LENG8 LEPROT LFNG LGALS1 LGALS2 LGALS3 LGALS3BP LGALS4 LGALS9 LIMA1 LIMCH1 LIPH LMBRD1 LMCD1 LMO4 LMTK3 LPCAT4 LPIN1 LRATD2 LRMDA LRRC36 LRRC75B LRRC8A LSM3 LSR LURAP1L LY6D LY6E LYNX1 LYPD2 LYPD3 LYRM9 LYSET LYST LYZ MACROD2 MACROH2A1 MACROH2A2 MAF MAGED2 MAGEH1 MAGI1 MAGOH MALL MANSC1 MAOA MAP1LC3A MAP1LC3B MAP3K20 MAP3K21 MAP4K4 MAP9 MARCHF5 MARCHF6 MARCKSL1 MBOAT2 MCAM MCCC1 MCU MDH1 MDK MEAF6 MECOM MED29 MEIS1 MEIS2 MELTF MESD MET METAP2 METRN METTL26 MFGE8 MGLL MGST1 MGST2 MIA MICOS10 MICOS13 MINDY2 MISP MKKS MLPH MMP1 MMP2 MMP24OS MMP28 MMP7 MNX1 MOCS2 MORN2 MPC1 MPC2 MPLKIP MPP1 MPP3 MRPL18 MRPL19 MRPL20 MRPL40 MRPL43 MRPL57 MRPS18B MRPS28 MS4A8 MSLN MSMB MST1R MT-ATP6 MT-ATP8 MT-CO1 MT-CO2 MT-CO3 MT-CYB MT-ND1 MT-ND2 MT-ND3 MT-ND4 MT-ND4L MT-ND5 MT-ND6 MT1E MT1F MT1G MT1M MTMR11 MTSS1 MUC1 MUC13 MUC15 MUC16 MUC17 MUC3A MUC5AC MUC5B MUC6 MUCL3 MVP MX1 MX2 MXD1 MXRA5 MXRA7 MXRA8 MYDGF MYEOV MYG1 MYH14 MYL12A MYL6B MYL9 MYO15B MYO1B MYO1F MYOF NABP1 NANS NAP1L1 NAPRT NARS1 NAXE NBEAL1 NBL1 NBPF10 NBPF15 NCF1 NCK2 NCMAP NCOR1 NDN NDRG1 NDRG2 NDUFA13 NDUFAF3 NDUFAF4 NDUFAF8 NDUFB1 NDUFB2 NDUFB6 NDUFC1 NDUFS4 NDUFV1 NECTIN2 NENF NET1 NEURL1 NFIA NFIB NFIC NFKBIA NHERF2 NIBAN2 NICOL1 NINJ1 NIPSNAP2 NKX6-1 NME5 NMT2 NMU NNMT NOP53 NOTCH2 NOTCH2NLA NOX5 NPC2 NPDC1 NPY1R NQO1 NR5A2 NRDC NRP1 NRP2 NSD3 NT5C3A NT5C3B NT5E NTRK2 NTS NUAK2 NUDC NUDT14 NUDT3 NUDT4 NUP58 OARD1 OAS1 OAS2 OAZ2 OCIAD1 OGA OLFM4 OLFML3 ONECUT1 ONECUT2 ONECUT3 OSBPL7 OSBPL9 PADI1 PAH PAIP2 PAK1 PAK3 PALM3 PALMD PAQR5 PAQR8 PARK7 PARP4 PAWR PBX1 PBX3 PCBD1 PCDH17 PCDH9 PCK1 PCSK7 PDCD4 PDE3A PDE4C PDE4DIP PDE5A PDE7A PDE8B PDGFC PDGFD PDHB PDIA5 PDLIM3 PDLIM7 PDX1 PDXDC1 PDXK PEBP1 PEG10 PER1 PFN2 PGC PGGHG PGK1 PHGDH PHGR1 PHLDA1 PHLDA2 PHLDA3 PHLDB1 PHLDB2 PHPT1 PHYHD1 PI3 PIGR PIK3AP1 PIP5K1B PITX1 PKD2 PKDCC PKHD1 PKIG PKM PKP3 PLA2G10 PLA2G1B PLAAT3 PLAAT4 PLAC8 PLAT PLAU PLAUR PLBD1 PLCXD2 PLD1 PLEC PLEKHB1 PLEKHJ1 PLEKHS1 PLIN5 PLPP1 PLPP2 PLPP5 PLS1 PLSCR1 PLVAP PLXNB1 PMAIP1 PMEPA1 PMM1 PNISR PNKD PNLIP PNLIPRP1 PNRC1 PODXL POF1B POLR2F POLR2G PPARG PPL PPM1B PPP1R14B PPP1R14D PPP1R15A PPP1R1B PPP1R9A PRAP1 PRCP PRDM16 PRDX2 PRDX3 PRKAA1 PRKACB PRKAR2B PRKX PRNP PROX1 PRPSAP1 PRR15 PRR15L PRSS1 PRSS21 PRSS3 PRXL2A PSCA PSENEN PSIP1 PSMB6 PSMC5 PSORS1C1 PTCH2 PTGDS PTGES PTGS2 PTMA PTP4A1 PTPMT1 PTPRN2 PTPRS PYCR2 PYGB PYM1 PYURF QDPR RAB11FIP1 RAB17 RAB20 RAB27B RAB3IP RAB4A RACK1 RAMAC RAMP1 RAPGEFL1 RARRES1 RASD1 RASEF RASSF4 RASSF6 RBIS RBM23 RBMX RBP1 RBP4 RBPMS RCAN1 RCN2 RDX REG1A REG1B REG4 RERG RESF1 RETREG1 RETSAT REV3L REX1BD RGCC RGMA RGN RGS2 RGS3 RHOBTB3 RHOD RHOF RHOV RIC3 RIC8B RIDA RIOK3 RNASE1 RNASEH2C RNF103 RNF128 RNF130 RNF167 RNF186 RNF5 RO60 RPL10 RPL11 RPL12 RPL13 RPL13A RPL14 RPL17 RPL18 RPL18A RPL19 RPL21 RPL23A RPL24 RPL26 RPL27A RPL28 RPL30 RPL32 RPL34 RPL35 RPL35A RPL36 RPL37 RPL37A RPL38 RPL39 RPL41 RPL6 RPL7 RPL7A RPL8 RPLP0 RPLP1 RPLP2 RPS10 RPS11 RPS12 RPS13 RPS14 RPS15 RPS15A RPS18 RPS19 RPS2 RPS21 RPS23 RPS24 RPS26 RPS27 RPS27A RPS28 RPS29 RPS3 RPS3A RPS4Y1 RPS5 RPS6 RPS7 RPS8 RRAGA RRAS RSRP1 RTF2 RTRAF S100A1 S100A10 S100A11 S100A13 S100A14 S100A16 S100A2 S100A4 S100A6 S100A8 S100A9 S100P SAA1 SACK1A SAMD4B SARAF SARS1 SAT1 SAT2 SATB1 SCD SCD5 SCEL SCGB1D2 SCGB2A1 SCGB3A1 SCGN SCIN SCTR SDC1 SDC2 SDCBP2 SDHC SDHD SEC11A SEC11C SEC14L1 SELENOF SELENOH SELENOK SELENOM SELENOP SELENOS SELENOT SELENOW SEM1 SEMA3C SEMA4B SEMA6A SEPTIN2 SEPTIN7 SEPTIN9 SERAC1 SERF2 SERPINA1 SERPINA4 SERPINA5 SERPINA6 SERPINB1 SERPINB3 SERPINB5 SERPINE1 SERPING1 SETBP1 SF3B5 SF3B6 SFN SFRP5 SFT2D1 SFTA2 SGCE SGSM3 SH3BGRL SH3BGRL2 SH3BGRL3 SH3YL1 SHANK2 SHISA5 SHROOM3 SINHCAF SIPA1L3 SKIC8 SLC11A1 SLC12A2 SLC16A3 SLC16A7 SLC17A4 SLC20A1 SLC25A4 SLC25A6 SLC28A3 SLC2A1 SLC35A3 SLC37A1 SLC37A4 SLC39A14 SLC39A4 SLC39A6 SLC3A1 SLC3A2 SLC40A1 SLC44A1 SLC44A3 SLC44A4 SLC4A4 SLC5A1 SLC66A3 SLC67A1 SLC6A14 SLC6A20 SLC6A6 SLC6A8 SLC9A1 SLC9B2 SLPI SMAGP SMARCA1 SMARCA2 SMARCD3 SMC3 SMCHD1 SMDT1 SMIM11 SMIM19 SMIM24 SMIM26 SMIM30 SMPD3 SNAPIN SNCG SNRPC SNRPD3 SNU13 SNX3 SOAT1 SOD1 SOD2 SOD3 SORBS2 SORL1 SOX6 SOX9 SPAG16 SPAG7 SPAG9 SPARCL1 SPART SPDEF SPHK1 SPINK1 SPINK4 SPINK5 SPIRE2 SPP1 SPRR1B SPRR3 SPRY2 SQLE SQSTM1 SSB SSBP3 ST14 ST3GAL4 ST6GALNAC1 ST6GALNAC2 STARD10 STEAP2 STEAP4 STK17A STK39 STK4 STMP1 STOML2 STX18 STX3 STX8 STXBP3 SUB1 SUCLG1 SULF2 SULT1A1 SULT1C2 SUMO1 SUPT5H SV2B SVBP SYCE1L SYCN SYNE1 SYNGR1 SYNPO SYT13 SYT8 SYTL2 SYTL4 TACC1 TAF1D TAX1BP3 TBC1D4 TCEA3 TCEAL3 TCEAL4 TCEAL8 TCEAL9 TCIM TCN1 TCP1 TCTN1 TENT5A TEX264 TFF1 TFF2 TFF3 TFPI2 TFRC TGFBI TGM2 THAP4 THBS1 THOC7 THYN1 TIMM50 TIMM8B TIMP1 TIMP2 TJP3 TLE5 TM4SF1 TM4SF18 TM4SF20 TM4SF4 TM4SF5 TM9SF3 TMBIM1 TMC5 TMED6 TMEM106C TMEM107 TMEM14A TMEM14B TMEM14C TMEM154 TMEM176A TMEM176B TMEM205 TMEM230 TMEM238 TMEM256 TMEM45A TMEM45B TMEM54 TMEM59 TMEM63A TMEM9 TMEM92 TMEM98 TMPRSS2 TMPRSS3 TMPRSS4 TMSB10 TMSB4X TMT1A TNFRSF11A TNFRSF14 TNFRSF21 TNFSF13B TNNI2 TNNT1 TNS1 TOMM20 TOX3 TP53I11 TPD52 TPGS2 TPI1 TPM1 TPM2 TPPP3 TPT1 TRAK1 TRAPPC1 TRAPPC6A TRIM2 TRIM29 TRIM31 TRIM54 TRIP11 TRIP6 TRIR TRNP1 TRPV6 TSPAN1 TSPAN3 TSPAN4 TSPAN6 TSPAN8 TSPO TST TSTD1 TTLL7 TTN TTR TTYH1 TUBA1A TUBB TUFM TUSC3 TUT4 TUT7 U2AF1 UBE2N UBE2S UGP2 UGT2A3 UGT2B15 UGT2B7 UQCC3 UQCR10 UQCRB UQCRFS1 USH1C USP15 USP16 UTRN VAMP2 VAV3 VCAM1 VCAN VCF2 VDAC1 VEPH1 VIL1 VILL VKORC1 VNN1 VPS29 VSIG1 VSIG2 VSIR VSTM2L VTCN1 VTN WDR74 WDR83OS WFDC2 WLS WNK2 WNT7B WWC1 WWTR1 XAF1 YBX3 YPEL2 ZBED11 ZBTB16 ZBTB20 ZBTB44 ZBTB7A ZFHX3 ZFP36 ZG16B ZMAT1 ZNF22 ZNF32 ZNF428 ZNF444 ZNF503 ZNF580 ZNF704 ZNF75A ZNF90 ZSCAN18 ZSWIM7
